Paper: PMC12412897
Source: Rummagene, which extracts columns of genes from supplementary tables. Genes are given as human symbols even where the study used another organism, and not in the table's order.

Column: v1.xml-Table_1-Molecular_target
Genes (6): AURKA, AURKB, CDC7, DLL3, EZH2, TP53
